Paper: PMC11548800
Source: Rummagene, which extracts columns of genes from supplementary tables. Genes are given as human symbols even where the study used another organism, and not in the table's order.

Column: v1.xml-Table_2-Gene
Genes (10): DDTL, DMRT2, FAM78B, MEF2B, MUC20, NFYC, OSBPL3, SIRPB1, SLC4A8, SOX30
